Gene lists read by software from the paper's tables and supplementary files (Rummagene). Names were converted to human gene symbols, whatever the organism studied; row order is not kept.

Genes (5): BTC CPAP DHDDS TFRC WLS
Column: 1657-9534-cm-53-02-e2065107.nxml--GEN_ID; 1657-9534-cm-53-02-e2065107.nxml--Gen
Caption: En la **Tabla 3**  Variantes moleculares SNV no sinónimas y su potencial dañino en genes asociados con la patología del glaucoma identificadas en una familia raizal afrocolombiana de San Andres y ProvidenciaBTCCENPJDHDDSTFRCWLS

Paper: PMC9651171
